Paper: PMC13621471 (part 5 of 6)
Gene lists read by software from the paper's tables and supplementary files (Rummagene). Names were converted to human gene symbols, whatever the organism studied; row order is not kept.

Column: 12864_2026_13146_MOESM8_ESM.xlsx-Profile_5-Symbol
Genes (1203): A1BG, A2M, A4GALT, AADACL4, AARD, AASDH, ABCA2, ABCB11, ABHD12B, ABLIM1, ACSM3, ACSM4, ACTA2, ACTR8, ADA2, ADAM12, ADAM23, ADAMTS20, ADAMTS9, ADAMTSL2, ADGRE3, ADRA1A, AEBP2, AFAP1L1, AFAP1L2, AFM, AGPAT2, AGPAT3, AGT, AGTR1, AICDA, AJM1, AKR1A1, AKR7A2, ALAS2, ALDH1A3, AMMECR1, AMOTL2, ANGPT4, ANGPTL7, ANK2, ANKRD1, ANKRD28, ANO4, ANXA4, ANXA8, AOC1, AOC3, AP1S2, AP3B1, APBA1, APBB1, APLN, APOBEC3B, AQP7, ARFGEF3, ARFIP1, ARHGAP11A, ARHGAP15, ARHGAP27, ARHGAP9, ARHGEF12, ARHGEF25, ARHGEF37, ARHGEF38, ARHGEF7, ARL2, ARMCX2, ARMH1, ARPC1B, ARPC3, ARSF, ASB16, ASCC1, ASIC4, ASPHD2, ASTE1, ATF3, ATG5, ATP1A3, ATP1B3, ATP5F1E, ATP5MC3, ATP5ME, ATP5MF, ATP5MG, ATP5MK, ATP6V0D1, ATP6V1A, ATP6V1G3, ATXN7L1, AUNIP, AVIL, B3GNT9, B4GALNT1, BANF2, BBLN, BBOF1, BCAP29, BCAT1, BCDIN3D, BCL11A, BCL11B, BCL2, BCO2, BEND2, BGLAP, BICC1, BIRC5, BLK, BMP6, BMP7, BNIP5, BORCS5, BSN, BTD, BTNL2, C11orf65, C11orf97, C16orf78, C17orf114, C19orf44, C1QB, C1QTNF3, C1orf53, C1orf54, C2, C2CD2L, C2orf72, C2orf76, C3orf62, CACNG8, CADM4, CALB1, CALD1, CAMK1D, CAMK4, CANX, CARMIL3, CASP7, CATSPERT, CCDC121, CCDC125, CCDC141, CCDC17, CCDC170, CCDC196, CCDC198, CCDC40, CCDC68, CCDC69, CCDC82, CCNB1, CCNE2, CCNK, CCR10, CCR5, CCR9, CD300H, CD37, CD48, CD69, CD7, CD84, CDC20B, CDC42BPA, CDC42EP1, CDC42EP5, CDCA5, CDH12, CDH16, CDH23, CDK1, CDKL3, CDKN2B, CEBPZOS, CENPA, CENPE, CENPF, CEP120, CEP128, CEP135, CEP15, CEP162, CEP290, CEP55, CEPT1, CFAP126, CFAP65, CFAP97, CFL1, CFTR, CHD7, CHRNB3, CHST13, CIART, CIBAR1, CIITA, CIMIP6, CIT, CKAP5, CKS1B, CLASP2, CLCN1, CLDN11, CLDN15, CLEC12A, CLEC18A, CLEC4D, CLEC7A, CLHC1, CLIC5, CLSTN1, CLTRN, CLVS1, CMKLR2, CNN1, CNRIP1, CNTN1, COL17A1, COL4A6, COL6A2, COL9A1, COMMD3, COX17, COX18, COX7A1, COX7C, COX8A, COXFA4, CP, CRADD, CREB3L2, CREM, CRHR1, CRISP1, CRISPLD1, CRTC3, CSTPP1, CTAG1A, CTCF, CTNND1, CTSO, CTSW, CTTNBP2, CTTNBP2NL, CUBN, CUL2, CUX1, CUX2, CXCL10, CXCL11, CXCL16, CXCL9, CXCR2, CXCR6, CYB5D2, CYLC1, CYP20A1, CYP2S1, CYP4F22, CYP4X1, CYP7B1, DAGLA, DAPP1, DAZL, DBF4B, DCLK1, DENND10, DENND6A, DGKK, DHODH, DHX15, DIPK1A, DISC1, DISP2, DKK2, DLL3, DMC1, DMKN, DMXL2, DNA2, DNAH1, DNAH7, DNAH8, DNAJC22, DNAJC28, DNASE1L1, DNASE1L2, DNMT3A, DNTT, DPEP2NB, DPP7, DRAM2, DRC12, DRC2, DRD2, DSE, DSPP, DTD1, DUOX1, DUSP6, DYDC2, DYNC2I2, DYRK4, EARS2, ECHDC1, ECHDC3, ECI1, ECM2, ECSCR, ECT2, EDDM3B, EDNRA, EEF1AKMT1, EFCAB14, EFCC1, EFNA5, EFS, EHD1, EIF5A2, ELANE, ELAPOR2, ELF1, ELL3, ELMOD1, EMG1, EMP1, ENSA, EPB41L4A, EPCIP, EPHA5, EPPK1, EPS8L1, ERBB4, ERCC6L, ERLIN2, ESR1, ETAA1, ETFB, ETS1, EXPH5, F7, FAAP24, FABP6, FAIM, FAM120B, FAM124B, FAM151A, FAM163A, FAM174B, FAM204A, FAM228A, FAM89B, FANCD2, FAR1, FAT3, FAXDC2, FBLN2, FBXL4, FBXO22, FBXO5, FBXW10, FCER2, FCHO2, FCRL5, FER, FFAR3, FGF16, FGF5, FGF7, FGFR4, FGL1, FIGLA, FITM1, FKBP15, FLOT2, FOSB, FPGS, FPGT, FRYL, FSD2, FSTL4, FUNDC1, FXYD6, FYB1, GAB1, GABARAP, GABRA2, GAL3ST3, GAL3ST4, GALNT14, GALNT15, GALNT17, GALR2, GARIN3, GAS7, GASK1B, GATA2, GATA6, GBP1, GBP4, GCGR, GCM2, GEN1, GFAP, GFRAL, GID4, GIGYF2, GIMAP4, GIMAP7, GIMAP8, GINS1, GIPR, GJA1, GJB1, GLDC, GLI1, GLRB, GLS2, GML, GNA14, GNA15, GNB1L, GNB4, GNB5, GNG3, GNLY, GNS, GOLGA1, GOLM1, GON4L, GOSR2, GOT1L1, GP5, GPATCH11, GPBP1L1, GPC4, GPLD1, GPR135, GPR174, GPR180, GPR39, GPR75, GPR85, GPRC5C, GPT, GREM1, GRIA3, GRID2, GRID2IP, GRIK4, GSAP, GSG1L, GTF2A1, GTF2H1, GTSE1, GUSB, GZMA, GZMH, H1-6, H2AC21, H2AC4, H2AC8, H2BC4, H3C6, HABP2, HACD4, HAPLN3, HBB, HCN3, HCST, HDAC4, HELT, HEPACAM, HIBCH, HINT1, HIVEP2, HJV, HK3, HLA-DOB, HLA-DQB1, HMGN3, HMGN5, HMMR, HNRNPD, HOMEZ, HOOK3, HPSE, HPSE2, HS1BP3, HS3ST3A1, HSD17B2, HSFX3, HYCC2, ICA1, ICAM1, ICE2, ICOS, ID4, IER2, IFNE, IFNGR1, IFT172, IGFALS, IGFBP2, IHO1, IKBIP, IL18R1, IL2RB, IMMP1L, INAVA, INCENP, ING1, INHBC, INIP, INMT, INPP5F, INSYN1, IPO7, IQCN, IQGAP1, IRAG1, ISOC1, ITGAL, ITGB2, ITGB5, ITK, JADE1, JAGN1, JAK1, JMJD7, KANSL1, KBTBD12, KBTBD3, KCNB1, KCNC4, KCNJ5, KCNK5, KCNK9, KCTD10, KIF13A, KIF17, KIF18B, KIF20A, KIF20B, KIF23, KIFC1, KLHDC2, KLHDC8A, KLHL27, KLHL34, KMO, KNL1, KNTC1, KRT28, KRTCAP3, LAIR1, LAMA2, LAMP5, LAMTOR3, LARP1, LAYN, LBP, LBX2, LCA5, LCAT, LCK, LCOR, LCP1, LCTL, LECT2, LGALS12, LGALS8, LIG4, LIM2, LIMD1, LIPI, LMBR1, LMLN, LMOD2, LNP1, LPXN, LRCH2, LRFN3, LRIG2, LRIT1, LRP4, LRR1, LRRC23, LRRN2, LRRTM2, LSM12, LSM4, LSP1, LTB, LY96, LYL1, LYPD2, LYPD6B, LYSMD2, LYVE1, MACIR, MALL, MANEA, MARCHF10, MASP2, MBLAC2, MBNL1, MCIDAS, MCL1, MCUB, MDGA1, MED23, MEDAG, MEIOSIN, MELK, MERTK, METTL17, METTL21A, MFSD6, MGAT4D, MGST1, MGST2, MICALL2, MICOS13, MID1IP1, MIS18A, MITD1, MITF, MMAA, MMP14, MMP28, MND1, MORF4L1, MPEG1, MPHOSPH6, MRPL14, MRPL28, MRPL33, MRPS33, MRPS34, MRPS9, MRRF, MRS2, MSMB, MSS51, MT-ND4L, MTBP, MTFR2, MTLN, MUSK, MYBPC2, MYH9, MYL12B, MYL5, MYL6, MYMK, MYO1A, MYO1C, MYRFL, NAA50, NADK, NARS2, NBDY, NCAPD2, NCAPG, NCK1, NCOA2, NCR1, NDC80, NDST2, NDUFB6, NEDD4, NEK2, NEK9, NELFA, NENF, NES, NEURL1B, NEXN, NF1, NFILZ, NFX1, NGEF, NHERF2, NIM1K, NIPSNAP3A, NKAP, NLRC3, NLRC5, NME3, NME9, NMNAT3, NMUR1, NOCT, NOL4, NOP10, NOX5, NPAS3, NPAT, NPNT, NPSR1, NR3C2, NRBF2, NRGN, NRN1, NSG1, NTF4, NUBPL, NUDT2, NUF2, NVL, OAZ1, ODAD4, ODR4, OIT3, OLFM2, OLFM3, OPRL1, OPRM1, OR52N2, ORAI2, OSGEPL1, OSTM1, OTOF, OTOS, OTUD7A, OVOL2, P2RY14, PACRG, PALD1, PAQR3, PAQR8, PARP4, PC, PCK1, PCM1, PCNP, PDCD1LG2, PDCD2, PDCL3, PDE1B, PDE3B, PDE5A, PFN1, PFN4, PGAP1, PHETA2, PHF20, PHKG1, PHRF1, PHYHIPL, PIDD1, PIGA, PIGB, PIGH, PIK3CA, PILRB, PIP4K2B, PIPOX, PIWIL3, PKD2, PKN2, PLA2G12B, PLA2G4A, PLA2G4B, PLAG1, PLAGL1, PLBD1, PLEK, PLEKHA2, PLEKHG2, PLK1, PNLIPRP2, PNPLA3, POC1B, POLQ, POLR2D, POT1, PPA1, PPARGC1B, PPIG, PPIL4, PPIL6, PPM1E, PPP1R2, PPP1R37, PPP1R3D, PPP4C, PRDM1, PRDM12, PRDM14, PRDX4, PRELID2, PRF1, PRKD3, PROM2, PROSER2, PROX1, PRR12, PRSS48, PRXL2A, PSD2, PSMB9, PSME3IP1, PSME4, PSPH, PSRC1, PTCH1, PTGDR, PTGER2, PTGER3, PTGR1, PTGR3, PTH2, PTK7, PTPN11, PTPN4, PTPRE, PTTG1, PTTG1IP, PXDC1, PYGM, QKI, QPCT, QPRT, QRFPR, RAB19, RAB28, RAB3C, RAB5IF, RAD51, RAD54B, RAPGEF4, RASA1, RASAL2, RASEF, RASL11B, RBP1, RCAN1, RCBTB2, RCOR1, REEP2, RELL1, REN, RETSAT, RFC2, RFX5, RFX7, RFX8, RGN, RGR, RGS12, RGSL1, RHOH, RLF, RNASE4, RNF141, RNF144B, RNF207, RNF217, RNF5, ROMO1, RPA3, RPAP3, RPL38, RPL3L, RPS11, RPS25, RSBN1L, RSPH14, RSPH4A, RTBDN, RUBCNL, RUFY3, RWDD3, S100A11, S100A14, S100A16, S100G, SAA1, SALL2, SAMD13, SAMD8, SAPCD1, SASH3, SATB1, SBK2, SCAPER, SCART1, SCN2A, SCNN1B, SCUBE3, SCYL2, SDC3, SDSL, SEC24D, SEC61B, SEC61G, SEC63, SENP7, SERINC2, SERPINB9, SERPINC1, SERPINE3, SERPING1, SETDB1, SF3A2, SF3B5, SFMBT1, SFXN4, SGK1, SGO2, SH2D3C, SHCBP1, SHISA7, SHISAL2B, SHLD2, SIAE, SIGLEC1, SIRPA, SIRT7, SIT1, SIX1, SKA1, SKA2, SKOR2, SLC12A6, SLC12A7, SLC15A5, SLC16A12, SLC22A13, SLC22A4, SLC23A3, SLC25A12, SLC25A20, SLC25A32, SLC25A46, SLC27A5, SLC28A1, SLC28A2, SLC2A13, SLC35A5, SLC35D2, SLC35E2B, SLC35F2, SLC35F3, SLC36A4, SLC38A11, SLC39A5, SLC4A10, SLC4A4, SLC4A5, SLC5A11, SLC60A1, SLC9A6, SLF2, SLIT1, SMAD1, SMAP2, SMARCAD1, SMIM19, SMIM26, SMIM3, SMIM30, SMIM5, SMPD1, SNCG, SNTN, SNX10, SNX13, SOBP, SOCS4, SORBS2, SORT1, SOS2, SOWAHD, SPARC, SPARCL1, SPATA22, SPATA3, SPATA45, SPATC1, SPC25, SPDYC, SPINK2, SPMAP2, SPOCK1, SPPL2B, SPRY1, SRI, SRSF1, SRSF10, SSR1, ST8SIA6, STAG2, STARD3NL, STAT1, STAT3, STC2, STIMATE, STK39, STMN1, STXBP1, SULF1, SUSD5, SUV39H2, SYN3, SYNE2, SYNE3, SYNGR4, SYNM, SYNPO, SYT16, SYT5, TAC1, TACC1, TACC3, TAGLN3, TAP1, TASP1, TAT, TBATA, TBC1D16, TBC1D30, TBC1D32, TBKBP1, TBX20, TBX21, TCHH, TCHHL1, TECRL, TENM2, TESK1, TESPA1, TEX55, THAP5, TIE1, TIFA, TIFAB, TIGD4, TIPE1, TK1, TKT, TKTL1, TLCD3B, TLCD5, TLE1, TLE5, TLR3, TM9SF2, TMA7, TMBIM4, TMED9, TMEM117, TMEM120A, TMEM123, TMEM178B, TMEM190, TMEM214, TMEM218, TMEM234, TMEM238, TMEM242, TMEM258, TMEM40, TMEM43, TMEM45A, TMF1, TMOD4, TMPRSS5, TNC, TNFRSF25, TNFSF14, TNFSF4, TNKS2, TNNI2, TOM1L1, TOMM20, TOP3B, TP63, TPR, TPT1, TRA, TRAM2, TRAPPC2L, TRAPPC6A, TRDMT1, TREML1, TRIM14, TRIM2, TRIM67, TRMT2B, TRPC5, TRUB1, TSACC, TSGA13, TSPAN19, TSPAN32, TSPAN5, TSPYL5, TTC12, TTC13, TTC28, TTF2, TTK, TTLL10, TTLL13, TTLL6, TTLL8, TTYH1, TUT1, TXK, UBD, UBE2D2, UBE2E2, UBE2J2, UBE2N, UBE3A, UBL3, UBL5, UBQLN2, UBXN6, UGP2, UIMC1, UMAD1, UNC50, USP21, USP36, USP6NL, UTP18, VAMP4, VAMP8, VAV3, VMA21, VMP1, VPS18, VSIG2, VTCN1, VWA2, WDR17, WDR31, WDR74, WEE2, WNK3, WNT2B, WNT4, WNT7A, XCL1, XCR1, XG, XKR7, XPO7, XRRA1, YTHDC2, YWHAG, ZBTB21, ZBTB37, ZC2HC1A, ZCCHC12, ZCCHC7, ZCCHC9, ZDBF2, ZDHHC17, ZDHHC5, ZFP14, ZFP64, ZFPM2, ZFYVE1, ZFYVE16, ZGPAT, ZMYND12, ZNF180, ZNF2, ZNF286A, ZNF319, ZNF333, ZNF382, ZNF383, ZNF391, ZNF432, ZNF449, ZNF461, ZNF529, ZNF536, ZNF546, ZNF554, ZNF583, ZNF624, ZNF639, ZNF654, ZNF671, ZNF709, ZNF831, ZNF84, ZNF891, ZNRF2, ZP3, ZPBP, ZRSR2, ZSWIM5, ZWINT

Column: 12864_2026_13146_MOESM8_ESM.xlsx-58gene-58_common_elements_in_List_1_and_List_2
Genes (58): ABCA1, AREG, BMAL2, CCL2, CD14, CD80, DCUN1D3, DHX58, DLG5, DUSP2, EBI3, ECE1, EREG, ETS2, FADS3, FAM114A1, G0S2, GALC, HAVCR2, HERC5, IFIT2, IL1RAP, IL6, IL7R, IRAK2, JAML, LDLR, MFSD2A, MGAM, MIER2, MTCL2, NABP1, NCEH1, NLRP12, NRP1, P2RX1, PBX4, PLEKHA5, PLK2, PTGES3L, RASSF2, RIGI, SAMSN1, SERPINB2, SERPINB6, SLC11A2, SLC25A19, SLC39A12, SMAD3, SNX18, SOCS3, TLR1, TLR2, TLR6, TNFAIP2, TOX, TRANK1, VDR

Column: 12864_2026_13146_MOESM9_ESM.xlsx-KEGG-Unnamed_7
Genes (10): CCL2, CD14, EREG, IL6, IL7R, NCEH1, RIGI, SMAD3, TLR2, VDR

Column: 12864_2026_13146_MOESM9_ESM.xlsx-KEGG-Unnamed_8
Genes (18): ABCA1, AREG, CCL2, CD14, CD80, DHX58, DLG5, DUSP2, EREG, IL6, IL7R, LDLR, NRP1, PLK2, RIGI, SLC11A2, SNX18, TLR2

Column: 12864_2026_13146_MOESM9_ESM.xlsx-KEGG-Unnamed_9
Genes (11): AREG, EREG, IL1RAP, IL6, IL7R, LDLR, NLRP12, SOCS3, TLR1, TLR2, TLR6

Column: 12864_2026_13146_MOESM9_ESM.xlsx-KEGG-Unnamed_10
Genes (12): AREG, CD80, EBI3, EREG, ETS2, IL1RAP, IL6, NRP1, SERPINB6, SOCS3, TLR1, TLR6

Column: 12864_2026_13146_MOESM9_ESM.xlsx-KEGG-Unnamed_11
Genes (6): AREG, EBI3, IL1RAP, IL6, SOCS3, TLR6

Column: 12864_2026_13146_MOESM10_ESM.xlsx-IM_mac_mild_high-Gene_Name; 12864_2026_13146_MOESM10_ESM.xlsx-IM_mac_mild_high-Symbol
Genes (1479): AAK1, ABCB7, ABCC1, ABCD3, ABHD18, ABHD2, ABL1, ABR, ACER3, ACOD1, ACSL5, ACTN4, ACTR3, ACVRL1, ADAM19, ADAMTSL4, ADAP2, ADAR, ADGB, ADGRL2, ADM, AEBP2, AFF1, AFG1L, AFTPH, AGPAT4, AGPAT5, AHI1, AHNAK, AHR, AHRR, AIF1, AIFM1, AK4, AKAP13, AKAP7, AKIRIN1, AKT3, ALCAM, ALMS1, ALOX5, ALYREF, AMMECR1, AMN1, AMPD3, ANAPC1, ANAPC11, ANGEL2, ANKFY1, ANKHD1, ANKIB1, ANKRD13A, ANKRD13C, ANKRD22, ANKRD26, ANKRD33B, ANKRD37, ANKRD44, ANO10, ANP32A, ANTXR2, ANXA11, AP1B1, AP1S3, AP3B1, AP5B1, APAF1, APC, APLF, APPBP2, APPL2, ARAP2, ARB2A, ARG1, ARHGAP15, ARHGAP17, ARHGAP18, ARHGAP31, ARHGAP32, ARHGAP35, ARHGEF11, ARHGEF6, ARHGEF7, ARID1A, ARID1B, ARID2, ARID4A, ARID4B, ARID5B, ARL5B, ARLN, ARMC8, ARMH3, ARNT, ARPC1B, ARRDC2, ARRDC3, ARRDC4, ARV1, ASCC1, ASCC3, ASH1L, ASIP, ASPH, ASRGL1, ASXL1, ATAD1, ATAD2B, ATF2, ATF3, ATF5, ATF6, ATF7, ATG5, ATG7, ATP10D, ATP2C1, ATP5F1E, ATP5MK, ATP8B4, ATP9B, ATR, ATXN10, ATXN7L1, B3GLCT, B4GALT1, BABAM2, BAG4, BAIAP2, BAZ1A, BAZ2A, BAZ2B, BBS4, BBX, BCAT1, BCL2, BCL2A1, BCL3, BCL6, BHLHE41, BICRA, BLNK, BLOC1S6, BLTP3A, BLZF1, BMP2K, BMPR1A, BMPR2, BNIP3, BOD1L1, BORCS5, BRCC3, BRWD3, BTAF1, BTBD1, BTBD7, BTBD9, BTG1, BTG2, BTRC, C3, C3orf38, CAB39L, CACUL1, CALHM6, CAMK1D, CAMSAP2, CAMTA2, CASK, CASP3, CASP4, CASP7, CBFA2T2, CBL, CCAR1, CCDC117, CCDC6, CCDC69, CCDC82, CCDC88A, CCDC90B, CCNY, CCR7, CCSER1, CCSER2, CD200R1, CD274, CD300A, CD300C, CD300H, CD300LF, CD38, CD40, CD47, CD69, CD74, CD80, CD84, CD86, CDA, CDC14A, CDC42SE2, CDK19, CDKAL1, CDKN1A, CDNF, CDS2, CDYL2, CELF2, CEMIP2, CEP120, CEP170, CEP295, CEP350, CEP57, CEP63, CEP83, CEP85L, CEPT1, CERS6, CFP, CHCHD3, CHD3, CHM, CHST3, CIITA, CKAP5, CLASP1, CLASP2, CLCC1, CLCN5, CLEC16A, CLEC2B, CLEC4D, CLEC5A, CLIC2, CLIP2, CLN5, CLOCK, CMPK1, CMSS1, CMTM6, CMTR1, CNOT2, CNOT6L, CNOT7, CNOT9, CNST, COG5, COMMD1, COMMD10, COMMD3, COMMD8, COPA, COX17, COX7B, COXFA4L3, CPSF2, CREB1, CREM, CRTC3, CRYBG1, CRYBG3, CRYL1, CSF1R, CSF2RB, CSGALNACT2, CSNK1G1, CSNK1G3, CST3, CTCF, CTDP1, CTDSP2, CTDSPL2, CTIF, CTNND1, CTPS2, CTTNBP2NL, CUL1, CUL2, CUL5, CUX1, CWC27, CWF19L2, CXCL10, CXCL16, CYB5R4, CYBB, CYCS, CYP1B1, CYP51A1, CYTH4, CYTIP, DAP3, DAPK1, DAPP1, DARS1, DCAF1, DCAF11, DCAF7, DCP2, DCTN5, DCTN6, DDB2, DDI2, DDIT4, DDX50, DDX6, DENND1A, DENND1B, DENND4C, DENND5A, DENND6A, DERA, DGKZ, DHX15, DIAPH1, DIAPH2, DIPK1A, DIS3L2, DISC1, DLG1, DLGAP4, DMTF1, DMXL2, DNAAF9, DNAI3, DNAJC1, DNAJC13, DNAJC16, DNM1L, DNMT1, DNMT3L, DOCK1, DOCK10, DOCK4, DOCK7, DOCK8, DOK6, DOP1B, DPM2, DPP4, DPP8, DPY19L1, DPY19L3, DPY19L4, DPYD, DR1, DTNB, DTNBP1, DTWD2, DTX3L, DUSP6, DYNLT3, EAPP, ECHDC1, ECM1, EDC3, EDEM1, EDN1, EED, EEF1AKMT1, EFCAB14, EFCAB7, EFHD2, EGLN1, EGLN3, EGR2, EIF1AX, EIF2AK2, EIF2S3B, EIF4EBP1, EIF4ENIF1, EIF4G3, ELL2, ELMO1, ELMO2, EMILIN2, EMP1, EMSY, ENG, ENO1, ENTPD4, EP300, EP400, EPB41L2, EPG5, EPS15, ERC1, ERCC5, ERCC6L2, ERICH1, ERMP1, ERO1A, ESF1, ETV6, EVI2A, EVI2B, EVI5, EXOC2, EXOC4, EXOC5, EXOC6B, EXT1, EYA3, EZH1, FAF1, FAM111A, FAM111B, FAM13A, FAM13B, FAM162A, FAM168A, FAM193A, FAM222B, FAM91A1, FAR1, FAS, FBXL15, FBXL17, FBXL5, FBXO11, FBXO42, FBXW4, FCHO2, FCHSD2, FDFT1, FEZ2, FFAR2, FGD4, FIG4, FILIP1L, FIP1L1, FKBP15, FKBP1A, FLT1, FMNL2, FMR1, FNBP1, FNBP4, FNDC3A, FNTB, FOXJ2, FOXN2, FPGS, FRS2, FRYL, FSCN1, FTO, FUNDC1, FUOM, FUT8, FYB1, FYN, G3BP2, GABPB2, GAPDH, GARRE1, GATAD2B, GBE1, GBF1, GBP1, GBP4, GBP5, GCA, GCLM, GIMAP4, GIMAP5, GIMAP6, GIMAP7, GIMAP8, GLB1, GLG1, GLRX, GLS, GLYR1, GMCL1, GNA15, GNAQ, GNB4, GNG12, GNG2, GOLGA1, GOLGB1, GOLM2, GON4L, GOPC, GOSR2, GP6, GPATCH2, GPATCH8, GPBP1, GPBP1L1, GPHN, GPI, GPNMB, GPR183, GPR39, GRB2, GRIPAP1, GRK3, GSAP, GSK3B, GSN, GTF2A1, GTF2E2, GTF2H3, GTF2I, GTF3C6, GTPBP1, GXYLT2, HBEGF, HDAC8, HDLBP, HEATR5B, HEBP1, HELZ, HERC2, HERC4, HIGD1A, HILPDA, HIP1, HIPK1, HIPK2, HK1, HK2, HK3, HLA-B, HLA-C, HLA-DQA2, HLA-DRA, HLA-DRB5, HLX, HMBOX1, HMG20A, HMGCL, HMGN4, HMOX1, HNRNPUL2, HPCAL1, HPRT1, HRH1, HS2ST1, HS6ST1, HSPA14, HTR7, HTT, HUS1, HUWE1, IARS1, IBTK, ICAM1, ICE2, ID2, IDO1, IFIH1, IFIT2, IFIT3, IFT43, IKZF2, IL13RA1, IL1R2, IL23R, IL27, IL27RA, IL6ST, IMMP1L, INO80D, INPP4A, INPP4B, INPP5D, INPP5F, INSIG2, INTS4, INTS8, INTS9, INVS, IP6K1, IPCEF1, IPO11, IQGAP2, IQSEC2, IRAG2, IRF1, IRF2, IRF5, IRF7, IRF8, IRS2, ISY1, ITCH, ITFG1, ITGAL, ITGB8, ITIH5, ITPR1, IWS1, JAG1, JAK1, JAK2, JARID2, KANSL1, KANSL2, KATNAL1, KCNAB1, KCTD20, KCTD9, KDM1B, KDM2A, KDM3A, KDM4B, KDM4C, KDM5B, KDM6A, KEAP1, KIAA0319L, KIDINS220, KIF13B, KIFBP, KIN, KLHL20, KLHL28, KLHL5, KMO, KMT2A, KMT2C, KRIT1, KSR1, KYAT3, KYNU, L3MBTL2, L3MBTL3, LCOR, LCORL, LDHA, LEMD3, LEPROTL1, LIMD1, LIMK1, LIN52, LIN54, LMO2, LONP1, LPCAT2, LPGAT1, LPXN, LRBA, LRCH1, LRIG2, LRMDA, LRP12, LRP6, LRRC8C, LRRK1, LRRK2, LSM1, LSM14A, LY75, LYN, LYSMD3, LZIC, MACO1, MAD1L1, MAD2L2, MADD, MALT1, MAMDC2, MAML2, MAML3, MAN1A1, MANEA, MAP2K1, MAP2K4, MAP2K5, MAP3K1, MAP3K14, MAP3K2, MAP3K20, MAP3K3, MAP4K3, MAP4K5, MAPKAP1, MARCKS, MAST2, MAX, MBD3, MBNL1, MBNL3, MBOAT2, MBTD1, MCCC1, MCL1, MCUB, MDM4, MDN1, MED12L, MED14, MED21, MED23, MED6, MEF2A, MEIOB, MERTK, METAP1, METTL21A, MFAP3, MFF, MFSD8, MGA, MGLL, MIB1, MICU1, MIF, MINK1, MKNK1, MLLT10, MLLT6, MOV10, MPHOSPH8, MPHOSPH9, MRPS18C, MRPS27, MRPS6, MRTFB, MSH4, MSI2, MSRA, MT-ATP6, MT-CO2, MT-CYB, MT-ND2, MT-ND3, MT-ND4, MT-ND4L, MT-ND5, MTF2, MTHFS, MTIF3, MTMR6, MTRES1, MTX2, MXD1, MXD3, MYD88, MYO1C, MYO1D, MYO1E, MYO1G, MYO9A, N4BP2, NABP2, NANS, NARS1, NAV3, NBAS, NBEAL1, NBN, NBR1, NCEH1, NCF1, NCF2, NCK1, NCK2, NCOA1, NCOA2, NCOA3, NCOA5, NCOA7, NDRG1, NDUFA6, NDUFA9, NDUFAF2, NEBL, NECAP1, NECTIN2, NEDD4, NEDD4L, NEDD9, NEMF, NEU1, NF1, NFIC, NFX1, NGLY1, NHLRC2, NIBAN1, NIBAN2, NINJ1, NLRC5, NMI, NMNAT3, NOAZFP, NOL12, NOP53, NPAT, NPEPPS, NR4A3, NRDC, NRF1, NRG1, NSD1, NSD2, NSRP1, NT5C, NUB1, NUCB1, NUCKS1, NUDT13, NUP54, NVL, OAS2, OCIAD1, OCSTAMP, ODR4, OGDH, OPA1, OPHN1, ORC3, OSBPL1A, OSBPL9, OSCAR, OTUD4, OXNAD1, OXSR1, P2RY14, P4HA1, P4HB, PACS1, PACSIN2, PALM2AKAP2, PAN3, PAPSS2, PAQR8, PARL, PARP14, PARP8, PARP9, PARVG, PAXBP1, PBRM1, PCM1, PCMTD1, PCNX1, PDCD11, PDCD1LG2, PDCD4, PDE3B, PDE4B, PDE4D, PDE7A, PDE7B, PDK1, PDS5A, PDS5B, PEAK1, PFDN1, PFKFB3, PFKL, PFKP, PGAM1, PGAP1, PGK1, PGP, PGRMC2, PHACTR2, PHC3, PHF11, PHF14, PHF20, PHF21A, PHF6, PHF8, PHIP, PI4KB, PIAS2, PICALM, PIEZO1, PIGF, PIGN, PIGU, PIK3AP1, PIK3C2A, PIK3C3, PIK3CA, PIK3R1, PIKFYVE, PILRB, PIP4K2A, PITPNA, PITPNC1, PJA2, PKIB, PKM, PKN2, PLA2G4A, PLBD1, PLBD2, PLCG2, PLCL2, PLEC, PLEK, PLEKHA2, PLXNC1, PML, PNRC1, POGZ, POLA2, POLR1H, POLR2D, POM121, POR, POT1, POU2F1, PPA1, PPARD, PPHLN1, PPIP5K2, PPM1B, PPM1L, PPME1, PPP1R18, PPP1R3B, PPP1R3C, PPP2R3A, PPP2R3C, PPP2R5E, PPP3CC, PPP4R3B, PPTC7, PRCP, PRDM1, PRDX2, PRDX4, PRKACB, PRKAG1, PRKAR1A, PRKD3, PRP4K, PRPS1, PRR14L, PRRC2B, PSMB8, PSMB9, PSME3IP1, PSME4, PSTPIP2, PTAFR, PTAR1, PTGES3, PTGES3L, PTPN11, PTPN18, PTPN2, PTPN23, PTPN9, PTPRA, PTPRK, PTPRO, PUM2, PUS7, QSER1, QTMAN, R3HCC1L, R3HDM1, R3HDM2, RAB12, RAB14, RAB20, RAB3GAP2, RAB43, RAB4A, RAB6A, RAB8B, RABGAP1L, RAD50, RAD54L2, RALA, RALGAPA1, RALGAPB, RAPGEF1, RAPGEF6, RAPH1, RARS2, RASA1, RASA2, RASAL2, RASSF5, RBL1, RBM12, RBM25, RBM26, RBM41, RBX1, RC3H2, RCAN1, RCBTB1, RCBTB2, RCHY1, RCOR1, RCOR3, RCSD1, RECQL, REEP5, REL, RELCH, RELL1, RERE, RESF1, RETREG1, REV3L, RFTN1, RFX7, RGL1, RGS1, RGS10, RGS18, RHBDD1, RHBDD2, RHOH, RHOQ, RHOT1, RIC1, RIC8B, RICTOR, RIN2, RIN3, RIOK1, RIPK1, RIPK3, RLF, RLIM, RNASEH2B, RNF115, RNF145, RNF181, RNF19B, RNF2, RNF213, RNF216, RNF217, RNF38, RNF7, RORA, RP2, RPAP3, RPL23, RPL38, RPL9, RPP21, RPRD1B, RPRD2, RPS27, RPS29, RPS6KB1, RPTOR, RSBN1, RSBN1L, RSF1, RSRC1, RUNX2, RWDD4, RYBP, S100A13, S1PR2, SAA1, SAA2, SAMD4A, SAMD8, SAMD9, SAMHD1, SAMTOR, SAP130, SARNP, SAT1, SBF2, SCAF11, SCAMP1, SCAPER, SCD, SCFD2, SDAD1, SDCCAG8, SDHAF3, SDS, SEC11A, SEC22A, SEC23IP, SEC24D, SECISBP2, SEH1L, SELENOT, SEMA4A, SEMA7A, SENP3, SENP5, SENP7, SERPINB1, SERPING1, SERTAD2, SERTAD3, SESN3, SETD2, SETD5, SETDB2, SFMBT1, SFMBT2, SGTA, SH2B2, SH3BGRL, SH3GL3, SH3KBP1, SHLD2, SHPRH, SIGLEC10, SINHCAF, SIPA1L1, SIPA1L3, SLAMF6, SLAMF8, SLC16A3, SLC18A1, SLC1A2, SLC22A3, SLC23A2, SLC25A12, SLC2A13, SLC2A3, SLC2A5, SLC30A1, SLC30A9, SLC35A3, SLC35E1, SLC36A4, SLC38A9, SLC39A10, SLC41A2, SLC48A1, SLC71A2, SLC8A1, SLC9A7, SLC9A9, SLF2, SLK, SMAD7, SMAP1, SMAP2, SMARCA4, SMARCAD1, SMARCC1, SMARCC2, SMC6, SMCHD1, SMG7, SMURF1, SMYD3, SNAPC1, SNRNP70, SNRPG, SNTB1, SNX12, SNX13, SNX14, SNX2, SNX24, SNX29, SNX4, SOS1, SP110, SP140, SP140L, SP3, SPATS2, SPECC1L, SPG11, SPN, SPOPL, SQLE, SRC, SRFBP1, SRGAP1, SRGAP2, SRGN, SRI, SRP19, SRP68, SRPK2, SRSF3, SS18L2, SSBP1, SSBP2, SSH1, SSH2, ST3GAL3, ST7L, ST8SIA4, STAG1, STAG2, STAM2, STAT1, STAT2, STAT3, STAT4, STAT5A, STAT5B, STAU2, STBD1, STEAP3, STEAP4, STIP1, STK11, STK3, STK4, STK40, STRN, STRN3, STX16, STX17, STX18, STX5, STX6, STX7, STX8, STXBP1, STXBP3, SUCLG2, SULF1, SUMO2, SUPT3H, SUSD6, SWAP70, SYCP2, SYK, SYNE3, SYNJ1, SYNJ2BP, SYNRG, TAB3, TAF2, TANC2, TANK, TAOK1, TAOK3, TAP1, TAP2, TAPBP, TAPT1, TASOR, TASP1, TBC1D5, TBC1D9, TBCE, TBCK, TBXAS1, TCAIM, TCEAL8, TCF12, TCF4, TCF7L2, TDG, TDRD3, TDRD9, TEC, TEFM, TENT2, TEP1, TERF2IP, TESK2, TET1, TET2, TET3, TEX264, TFB1M, TFCP2, TFEC, TFRC, TGFBR2, TGM2, TGS1, THBS1, THOC1, TIA1, TIPARP, TIRAP, TJP2, TLE4, TLE5, TLN1, TM9SF3, TMED4, TMED7, TMEM123, TMEM131, TMEM134, TMEM161B, TMEM168, TMEM170B, TMEM184C, TMEM230, TMEM245, TMEM248, TMEM263, TMEM70, TMEM87B, TMOD3, TMPPE, TMX1, TNFAIP6, TNFRSF1A, TNFRSF21, TNFSF11, TNFSF13B, TNRC6A, TNRC6B, TNS1, TNS3, TOP2B, TPI1, TPR, TPST1, TRAF3, TRAF3IP2, TRAFD1, TRANK1, TRAPPC4, TRDMT1, TREX1, TRIM14, TRIM33, TRIM36, TRIO, TRIP4, TRMT1L, TRNAU1AP, TRPS1, TSEN2, TSPAN12, TSPAN13, TSPAN5, TTC13, TTC17, TTC19, TTC28, TTC3, TTC7A, TTF1, TTLL3, TUT4, TWF1, TXNIP, TYK2, UBA2, UBA5, UBA6, UBAC2, UBASH3B, UBE2E2, UBE2E3, UBE2J2, UBE2L6, UBE2R2, UBE2W, UBE2Z, UBE3A, UBE3B, UBN2, UBR1, UBR2, UBR3, UEVLD, UFSP2, UGP2, UIMC1, UMAD1, UNK, UPP1, USF1, USF3, USP12, USP20, USP24, USP25, USP37, USP4, USP6NL, USP8, USP9X, UST, VAC14, VAMP5, VAPB, VAV3, VBP1, VCAN, VCL, VCPIP1, VDAC1, VDAC2, VDAC3, VEGFA, VGLL4, VLDLR, VPS13B, VPS13C, VPS26C, VPS35L, VPS37A, VPS37B, VPS4B, VPS50, VPS8, VRK2, VTI1A, WARS1, WASHC4, WBP1L, WDFY2, WDFY4, WDR25, WDR36, WDR44, WDR7, WDR70, WDR74, WLS, WSB1, WWP1, XIAP, XPA, XPNPEP1, XPO1, XPO4, XPO6, XPO7, XRN1, XYLT1, YEATS2, YIPF4, YLPM1, YTHDC2, YWHAG, ZBTB1, ZBTB25, ZBTB34, ZBTB37, ZBTB44, ZCCHC17, ZCCHC7, ZCCHC8, ZCRB1, ZDHHC17, ZDHHC5, ZDHHC9, ZEB2, ZFAND6, ZFX, ZFYVE1, ZFYVE16, ZGPAT, ZMIZ1, ZMYM2, ZMYM4, ZMYND8, ZNF146, ZNF148, ZNF217, ZNF280D, ZNF292, ZNF395, ZNF513, ZNF592, ZNF609, ZNF638, ZNF654, ZNF664, ZNF672, ZNF710, ZNF804A, ZNFX1, ZZEF1

Column: 12864_2026_13146_MOESM10_ESM.xlsx-IM_mac_severe_high-Gene_Name; 12864_2026_13146_MOESM10_ESM.xlsx-IM_mac_severe_high-Symbol
Genes (939): A4GALT, AATF, ABCA1, ABHD12, ABHD17A, ABHD17B, ABHD17C, ABHD5, ABTB2, ACACA, ACAT2, ACLY, ACOT1, ACOX1, ACP4, ACTR10, ADD3, ADGRG6, ADH5, ADISSP, ADORA2A, ADRM1, ADSS2, AGTRAP, AHCTF1, AHCY, AHCYL1, AHSA1, AKR1B1, AKT1, ALOX5AP, AMBN, AMDHD2, AMZ2, ANG, ANGPTL4, ANO6, ANTKMT, ANXA1, ANXA2, ANXA4, AOAH, AP2M1, APIP, APLP2, APRT, ARAP3, ARF3, ARG2, ARHGAP12, ARHGAP25, ARHGAP45, ARHGEF18, ARID3A, ARID3B, ARMC10, ARSA, ARSG, ASAH1, ATF4, ATG3, ATOSA, ATOSB, ATP2B4, ATP5F1D, ATP6V0A1, ATP6V0B, ATP6V0C, ATP6V1H, ATRAID, AURKAIP1, AVPI1, B3GNT5, BACH1, BAG3, BAK1, BANF1, BCAP31, BCAR3, BCAS2, BCAT2, BCL7B, BCL7C, BEND7, BEST1, BIN1, BKGD, BMP1, BPNT2, BRI3, BRMS1, BROX, BTBD19, BTC, BTG3, BUB3, BZW2, C12orf57, C16orf54, C19orf38, C19orf53, C1QB, C1QBP, C1QC, C1orf35, C1orf54, C21orf91, C5AR1, C8orf33, C9orf72, C9orf78, CACYBP, CALM1, CALM2, CAMK2D, CAMLG, CARD9, CARMIL1, CAST, CAT, CBLL1, CCDC124, CCDC174, CCDC85B, CCDC9, CCL14, CCL2, CCL23, CCL3, CCL5, CCND3, CCNG1, CCT2, CCT5, CCT7, CD14, CD151, CD163, CD24, CD68, CD99, CDC34, CDC50A, CDIPT, CDK2AP2, CDK4, CDV3, CEACAM21, CEBPB, CEBPD, CEBPG, CEMIP, CERS2, CETN2, CFB, CHCHD6, CHID1, CHMP6, CHPT1, CHST11, CISH, CLCN7, CLEC4E, CLN3, CLPTM1, CLPTM1L, CMPK2, CNN2, CNPY2, COA3, COMMD5, COMT, COPB1, COQ10B, COQ4, CORO1A, CORO1B, COTL1, CPM, CPNE3, CR2, CRACDL, CREG1, CRY1, CSF1, CSF2, CSF3, CSF3R, CSNK1D, CSRP1, CTDSP1, CTSA, CTSD, CTSL, CTSZ, CUTA, CXCL2, CXCR4, CYB5B, CYB5R1, CYC1, CYP7A1, CYRIB, CYSLTR2, DAB2, DBF4, DBNDD2, DCBLD2, DCTPP1, DCXR, DDA1, DDIT3, DDOST, DDRGK1, DDX19A, DDX21, DDX23, DDX39A, DEGS1, DENND2D, DGCR6, DGKH, DHPS, DHRS3, DICER1, DMAC2L, DNAJA1, DNAJB1, DNAJB9, DNAJC2, DNASE1L1, DNASE2, DNTTIP2, DOK3, DPH3, DPY30, DRG1, DUOXA2, DUS1L, DUSP1, DUSP2, DUSP3, DUSP5, DVL3, DYNLL1, DYNLL2, DYNLT1, E2F3, EBNA1BP2, ECE1, ECHS1, EEF1AKMT3, EEF1D, EHF, EIF1, EIF2AK3, EIF2AK4, EIF2S3, EIF4A1, EIF4B, EIF4E2, EIF5B, EIF6, ELF4, ELL, ELOVL7, EMC2, EMC3, EMC8, ENPP1, ENPP4, EPAS1, EPB41, EPB41L3, EPCAM, EPS8, ERCC1, EREG, ERP29, ESYT2, ETFB, ETFDH, ETHE1, ETS2, EVL, EZR, F8, FABP5, FAH, FAM177A1, FAM43A, FBXL3, FBXO30, FBXO34, FBXO6, FCGR1A, FCGRT, FCN1, FCN2, FEM1C, FES, FIBP, FJX1, FKBP4, FKBP5, FKBP8, FLVCR2, FNIP1, FOSL1, FOSL2, FRG1, FRMD4A, FTH1, FTL, FUCA1, FUCA2, FUNDC2, FURIN, G0S2, G2E3, G6PD, GABARAP, GBA1, GCH1, GDI2, GET3, GFOD1, GFOD2, GGA1, GGA2, GGH, GK, GK5, GLA, GLMP, GLRX2, GLUL, GMFG, GMNN, GNAL, GNG10, GNG11, GNPNAT1, GON7, GPAA1, GPR108, GPR137B, GPRC5A, GPS1, GPX1, GPX4, GRK2, GRK6, GRN, GSTO1, GSTP1, GTF2H5, GYG1, H1-10, H2AJ, HACD2, HACD4, HADH, HAPSTR1, HBP1, HCAR2, HCK, HCST, HDAC2, HECA, HERPUD1, HERPUD2, HEXA, HEXB, HM13, HMGA1, HMGB2, HNMT, HNRNPL, HSD17B10, HSD17B4, HSD17B8, HSP90AA1, HSP90AB1, HSP90B1, HSPA13, HSPA1B, HSPA5, HSPA8, HSPA9, HSPB1, HSPD1, HSPE1, HSPH1, HVCN1, HYAL2, HYOU1, HYPK, IAH1, IDH1, IDH2, IER2, IER3, IER3IP1, IER5, IFI44, IFI6, IFRD1, IGF2R, IKZF1, IL10, IL23A, IL6R, IL7R, ILF3, ILK, IMP3, IMPDH2, IRF2BP2, ITGAV, ITGAX, IVNS1ABP, JPT1, KAT5, KAT6B, KATNIP, KBTBD2, KCNAB2, KCNAB3, KCTD12, KGD4, KIAA0513, KIAA0930, KIAA2013, KIF21B, KLF2, KLF3, KLHDC2, KLHL24, KLHL36, KMT5A, LAMB1, LAPTM5, LAS1L, LCLAT1, LCN2, LGALS1, LGALS3BP, LILRA5, LMAN2, LMNB1, LONP2, LONRF3, LPAR1, LRRC59, LRRC8A, LRRFIP1, LRRFIP2, LSG1, LSM4, LYPLA1, LYSET, LYST, MAFG, MANBA, MANF, MAP1LC3A, MAP1LC3B, MAP2K3, MAP7D1, MAPK6, MAPKAPK2, MAPKAPK3, MAT2A, MBD2, MBP, MCEMP1, MCRIP1, MCUR1, MDH1, MED10, MED4, MEPCE, MFN1, MFSD1, MFSD11, MGAT2, MGAT4A, MGST1, MLXIP, MMP9, MPC1, MPDU1, MPHOSPH10, MREG, MRPL11, MRPL15, MRPL21, MRPL24, MRPL28, MRPL32, MRPL34, MRPL50, MRPL52, MRPL55, MRPL57, MRPL58, MRPS10, MRPS15, MRPS18B, MRPS25, MRTO4, MS4A7, MSMB, MSR1, MSRB1, MTCH1, MTFR1, MVB12A, MX2, MYO9B, NAA30, NAAA, NAGK, NAPRT, NAXE, NCBP2, NCLN, NCOA4, NDUFB10, NDUFB11, NDUFB2, NDUFB5, NDUFC2, NDUFS2, NDUFS3, NDUFS7, NDUFV3, NFATC3, NFKB2, NFKBIA, NFKBIB, NFKBID, NFKBIZ, NIFK, NMT1, NOD2, NOLC1, NOMO1, NOP16, NOP56, NOP58, NOPCHAP1, NPC1, NPL, NR1H2, NRIP1, NRP1, NT5DC2, NTAN1, NUCLEOLIN, NUDC, NUDCD2, NUDT14, NUDT21, NUDT4, NUPR1, NUS1, OAT, ODC1, OGA, OLFM1, ORAI1, ORMDL2, OSBPL11, OSBPL3, OSER1, OSM, OTUB1, P2RY11, PAG1, PAM, PANK3, PARK7, PBDC1, PCBD2, PDAP1, PDCD5, PDIA4, PDIA6, PDLIM7, PEA15, PECAM1, PEDS1, PEF1, PELO, PEPD, PEX16, PFKFB4, PGM2, PHAX, PHF5A, PHLDA1, PHLDA2, PHYH, PIGT, PIM3, PKN1, PLAGL2, PLEKHF2, PLEKHO2, PLIN2, PLK3, PLP2, PLPP3, PLSCR1, PLXNA1, PMAIP1, PMPCA, PMPCB, PNPLA2, PNPLA6, PNPO, POGLUT1, POLD3, POLD4, POLDIP2, POLE4, POLR1D, POLR2E, POLR2F, POLR2I, POLR3D, PPBP, PPFIBP2, PPIB, PPIF, PPM1D, PPM1H, PPP1CA, PPP1R13B, PPP1R14B, PPP1R35, PPP2R1A, PPP2R1B, PPP3CA, PQBP1, PRDX5, PREX1, PRICKLE4, PRKCB, PRNP, PRODH, PRPF18, PRR13, PRXL2A, PSD3, PSMB3, PSMB5, PSMC1, PSMC2, PSMC4, PSMD13, PSMD2, PSMD3, PSMD6, PSMD8, PTBP1, PTGER4, PTGES, PTGR1, PTRH2, PUF60, PVR, PYURF, R3HDM4, RAB18, RAB1A, RAB31, RAB32, RABGEF1, RAC2, RAD23A, RALBP1, RALGAPA2, RANBP9, RAP1GAP2, RAP2A, RAPGEF2, RASGRP1, RASSF3, RASSF8, RB1CC1, RBM22, RBM28, RBMXL1, RCN2, RENBP, RETN, RETREG2, REV1, REXO2, RFFL, RFK, RGS19, RHEB, RHOB, RHOF, RILPL2, RIPOR2, RNASE4, RNASEH2C, RNF138, RNF146, RNF149, RNF170, RNF24, RNMT, RNPC3, ROGDI, RPA2, RPN1, RPS27L, RPS6KA1, RPS6KA5, RRAGC, RRAS, RRP1, RSRC2, RSU1, RXRA, S100A10, S100A12, S100A2, S100A6, S100A8, S100A9, SAFB2, SAR1B, SARAF, SBDS, SCAND1, SCPEP1, SDC4, SDE2, SEC11C, SELENOS, SEMA3C, SEPTIN11, SEPTIN6, SERINC3, SERP1, SERPINB2, SERTAD1, SH3GL1, SH3GLB1, SHFL, SHISA5, SIAH2, SIRT2, SIVA1, SKP1, SLA, SLC10A3, SLC15A3, SLC15A4, SLC1A5, SLC25A24, SLC25A26, SLC25A5, SLC25A51, SLC26A6, SLC2A6, SLC31A1, SLC38A2, SLC39A1, SLC39A7, SLC39A8, SLC46A2, SLC49A4, SLC7A1, SMN1, SMNDC1, SMOX, SMPDL3B, SNAI1, SNU13, SNX16, SOCS1, SORD, SPAG8, SPCS1, SPG21, SPRYD7, SPTY2D1, SQOR, SQSTM1, SRM, SRP9, SRSF5, SRSF6, SRXN1, ST13, STK38L, STOML2, STRAP, STUB1, STXBP5, STYX, SUN2, SVIL, TAF11, TAF5L, TAF9, TAGLN2, TANGO2, TAX1BP3, TBC1D15, TBC1D2, TBC1D20, TBL1XR1, TCP1, TECR, TEX2, TEX261, TFEB, TFIP11, TFPI2, TG, TGFA, TGM3, THBD, TIAM1, TIMP1, TIMP2, TKT, TLCD2, TLNRD1, TM2D2, TMED3, TMEM106B, TMEM120B, TMEM154, TMEM160, TMEM165, TMEM205, TMEM223, TMEM33, TMEM59, TMEM92, TMEM9B, TNFRSF10A, TNFSF12, TNFSF13, TNFSF15, TOM1, TOMM22, TOPORS, TOX4, TPPP3, TRAF1, TRAF6, TRAPPC2, TRIB1, TRIB3, TRIM24, TRIOBP, TRIR, TRMT112, TSR3, TST, TTLL12, TUBA1B, TUBB2A, TUBB4B, TXN, UAP1, UBALD2, UBB, UBC, UBE2A, UBE2J1, UBE2M, UBE2Q1, UBE2S, UBL4A, UCHL3, UCK2, UCP2, UHRF2, UMPS, UNC119, UQCC2, UQCC3, UQCR10, UQCRC1, USF2, USP10, USP18, USP32, UTRN, VCP, VDR, VMA21, VPS26A, VPS28, VSIG4, VTA1, WASHC2A, WASHC3, WBP11, WDR45, WDR5, WIPI2, XBP1, YIF1B, YIPF3, YPEL3, YPEL5, YWHAH, ZBTB38, ZC3H12A, ZCCHC2, ZDHHC18, ZDHHC3, ZFAND2A, ZFAND5, ZFP2, ZFP36, ZFP36L2, ZFY, ZFYVE21, ZKSCAN1, ZNF274, ZNF593, ZNF655, ZNHIT1, ZSWIM8, ZYG11B
